Paper: PMC6243008
Gene lists read by software from the paper's tables and supplementary files (Rummagene). Names were converted to human gene symbols, whatever the organism studied; row order is not kept.

Column: Table_7.XLSX-0h-Molecules
Caption: Table 4. Upon overlap of genes bound in ChIP-seq with RNA-seq list we found **7**  Click here for additional data file
Genes (22): GRB7, PTGS1, FFAR4, PPP1R14A, KLF4, LPAR3, GLRX, MITF, IL10RA, TRAF4, CTPS2, AGPAT2, MEF2C, MAF, GUCY2C, GATA2, SMPDL3A, UPP1, OCLN, RGS7, BTG1, HLA-A

Column: Table_5.XLSX-Zeb1_Irf4_Pu_1_overlap_pathways-Molecules
Caption: 141 genes to be directly regulated by Zeb1 (Figure 7A). Out of these genes **5**  Click here for additional data file
Genes (12): MAF, ATF6, CD200R1, DUSP5, ITGB2, ADORA3, TNFRSF1B, PLXNC1, PFKFB3, NEK7, IL7R, RND3
